Paper: PMC9365385
Source: Rummagene, which extracts columns of genes from supplementary tables. Genes are given as human symbols even where the study used another organism, and not in the table's order.

Column: ccr-22-0100_table_s1_suppst1.xlsx-Sheet1-Supplementary_Table_S1_The_list_of_significantly_differentially_expressed_genes_in_ULMS_compared_with_myoma
Caption: Click here for additional data file
Genes (296): ABHD12B ACAN ADAM12 ALPK2 AMDHD1 ANLN APOC1 APOC2 ARHGAP11A ASDURF ASF1B ASPM ATAD2 AURKB BCL11A BIRC5 BRME1 BUB1 BUB1B C21orf58 C2CD3 C4orf46 CARHSP1 CBX5 CCDC50 CCNA2 CCNB1 CCNB2 CCNE2 CCNF CD96 CDC20 CDC25A CDC25C CDC6 CDCA2 CDCA5 CDCA7 CDCA8 CDK1 CDKN3 CDT1 CENPA CENPF CENPN CENPU CEP55 CFAP20DC CHEK1 CIT CKAP2L CKS1B CKS2 CLDN24 CLSPN CPNE7 CSAG3 CTAG1A CTHRC1 CTSV CXCL13 CXCL8 DARS2 DCBLD2 DDX11 DEPDC1 DEPDC1B DHFR DIAPH3 DLGAP5 DNMT1 DRC9 DTL DUSP10 E2F7 E2F8 EPHB2 ESCO2 ESPL1 EXO1 EYA1 FAM110B FAM111B FANCA FANCI FBXO5 FEN1 FGF11 FIGN FOXD1 FOXG1 FOXM1 FOXP2 GAS2L3 GINS1 GINS2 GINS4 GLDN GNB4 GPAT2 GPC3 GPR141 GPR158 GRIN2D GSC GTSE1 H1-2 H2AC14 H2AC17 H2AC18 H2AX H3C13 HASPIN HAUS8 HEY2 HJURP HLA-DOB HLA-DQB1 HLA-DRB1 HMGB2 HMMR HOXA4 HOXB13 HOXB2 HOXC12 HOXC8 HOXD13 HPSE HSPB9 HTATIP2 IGFLR1 IL1RAP IQGAP3 IRX5 JCHAIN KIAA1217 KIF11 KIF14 KIF18A KIF18B KIF20A KIF23 KIF2C KIF4A KIFC1 KNL1 KNTC1 KPNA2 LAMP5 LDLRAD4 LGALS14 LHX2 LMNB1 LMO1 LRRC45 LY6K MAGEA10 MAGEA2 MAGEA2B MAGEA3 MAGEA4 MCM4 MDK MELK METTL21A MKI67 MKRN3 MMP9 MSC MYBL2 MYH10 NCAPD2 NCAPG NCAPH NEFH NEIL3 NEK2 NID1 NUDT5 NUDT8 NUF2 OIP5 ORC1 ORC6 OSTN PABPC1L PAQR4 PBK PBX4 PCDHGB3 PDE10A PHLDA1 PIF1 PITX1 PLEK PLEKHB1 PLK1 POLQ PRAME PRC1 PRIM1 PRPS2 PRR11 PSAT1 PSD3 PSRC1 PTH2R PTN PTPN3 PTTG1 RAD50 RAD51AP1 RAD54L RARRES1 RCC2 RGMB RMI2 RNASE10 RNASEH2C RRAGD RRM2 RUBCNL RUMY3 RUMY4 SACK1A SACK1D SALL4 SAMD3 SAPCD2 SEMA5A SGK3 SGO1 SGO2 SHCBP1 SIGLEC9 SIM2 SIX1 SKA1 SKA3 SLC16A10 SLN SP140 SPAG4 SPAG5 SPATS2L SPC24 SPC25 SSX2 SSX3 ST6GALNAC5 STIL STMN1 STPG3 SYCE1 SYTL1 TACC3 TANGO2 TBX18 TBX4 TBX5 TDRD9 TIMELESS TK1 TM4SF19 TM6SF2 TMCC2 TMEM176B TMEM51 TOP2A TOPBP1 TPX2 TRIB3 TRIM46 TRIP13 TROAP TSACC TTK TUBA3C UBD UBE2C UBE2T UCP2 UHRF1 VCAN WASF1 WDR62 WNT3 XAGE1A XAGE1B XAGE5 ZNF236 ZNF273 ZNF367 ZNF385B ZNF595 ZWILCH

Column: ccr-22-0100_table_s1_suppst1.xlsx-Sheet1-Unnamed_4
Caption: Click here for additional data file
Genes (121): ACKR1 ADAMTSL1 ADCYAP1 ADGRL4 AKR1C3 ANGPT4 ANXA3 AP1S2 AQP1 AQP7 ATP6V0D1 BCAM BTNL9 C1orf115 CAMK2N1 CAVIN2 CBX7 CCL14 CCND3 CD34 CHMP3 CLDN5 CLEC14A CLEC1A CMA1 COL4A5 CPA3 CTSG CUL4B CYYR1 DDX17 DDX19B DIPK2B DPP6 EPB41L4A EPHX1 EPO FAM107A FAM110D FCER1A FLT4 FMO2 FRMD7 FYCO1 GATA2 GCOM1 GIMAP5 GIMAP7 GJA5 GRIP2 HDC HPGD HS3ST6 HTR2B IL34 INHBB INMT ITGA11 ITGB4 JAM2 KANK3 KDR KIT LCN10 LCN6 LIFR LSR LYNX1-SLURP2 MROH5 MS4A2 MSLN MYCT1 MYO5C MYZAP NAP1L2 NEURL1 OCIAD1 PALMD PDE9A PLK5 PODXL POLDIP3 PPP6R2 PRNP PTEN PTPRB PTPRR RAP2C RAPGEF3 RASIP1 RBP7 REXO2 ROBO4 RRAS RUNDC3A SELENBP1 SEMA3G SH3BGRL2 SHANK3 SHISAL1 SLC12A9 SLC16A14 SLC38A11 SLC7A2 SLC8A2 SMDT1 SPATA20 STK26 TEX15 TGFBR3L TIE1 TM4SF1 TM4SF18 TPSB2 TRIP6 TRNP1 TSLIG3C TSPAN7 TSPAN8 ZC3H7B ZNF366

Column: 2147.nxml--Upstream_regulator_kinase
Caption: CDK1, AURKB, PLK1, CHEK2, CHEK1, CDK2, and PRKDC was significantly activated in ULMS (Fig.1C; **Table 1**)  The list of upstream regulators and their target moleculesCDK1AURKBPLK1CHEK2CHEK1TTKCDK2CDKN1AWEE1PRKDCPLK3MAPK9CCNB1RPS6KA3BUB1BRPS6KA2
Genes (16): AURKB BUB1B CCNB1 CDK1 CDK2 CDKN1A CHEK1 CHEK2 MAPK9 PLK1 PLK3 PRKDC RPS6KA2 RPS6KA3 TTK WEE1
